Source: Rummagene, which extracts columns of genes from supplementary tables. Genes are given as human symbols even where the study used another organism, and not in the table's order.

Genes (1483): GPR17, PRORP, WSB2, SORBS1, PRRX1, TUFT1, H2AC18, ARHGDIB, MAK, LRRC8D, BEND3, BATF3, COL17A1, ZMYND8, GBP3, NCF2, SLC2A11, QPCT, ALKBH4, ATP5MF-PTCD1, FAM149A, PRDM11, DYRK1B, RBM24, JADE2, NOSTRIN, NINJ2, FLRT2, AURKA, MTBP, COL11A2, CSF1R, H2AC6, WDR97, MGST2, EGFLAM, HTR7, P2RY1, TM4SF18, TOR1A, ANP32E, MRPL3, H1-0, GUCY2C, ID2, GPRASP2, H2AJ, MRNIP, CLDN7, SLC6A8, PTH1R, EME2, ARC, BCAN, RALGAPA2, TMEM150A, CGAS, IFRD2, NYAP1, DGKG, FIBCD1, KCNQ3, PLEKHA6, SCG2, SARDH, ZNF492, TRPC3, ANOS1, PPP1R1C, NEXN, MYH15, LTBP2, ZBED1, ELF3, PARM1, URGCP-MRPS24, ANGPT1, TM6SF1, GOLGA8K, SERPINH1, BRSK1, LOX, TNFRSF19, PLAU, BAIAP3, RIMBP3C, ALG14, RNF103-CHMP3, DHRS3, PEAR1, SYT13, MAFA, ITPKA, SCN3A, CSPG4, VEGFA, IFI27, NPAS3, LAMB1, C2orf81, RIGI, LRRC4B, FSIP2, ABHD12B, LOC102724197, RORC, LYPD4, LOC107984156, PCDH18, CLDN1, APOL3, SIPA1L2, TRPV2, PLAC8, MSL1, COA6, RAET1L, PCDHB8, IGFBP1, RIN2, TM4SF19, MMP17, ARMCX4, CD109, LRP1, PINK1, ABHD15, ADAMTS3, CDKL2, PITX2, HIP1, SHH, FAM161B, ZNF710, PHEX, CLU, NOS3, VMAC, ANKRD30B, DGKQ, DEPP1, IL22RA1, CD22, CALCRL, ROGDI, TLR3, GP1BB, LEF1, DCXR, H2BC12, NLRP1, NRG1, ANKAR, LHFPL4, CSGALNACT1, PCDHB14, TRABD2A, RALGPS1, ERRFI1, TFAP4, ARHGEF5, ARSL, MALL, PCDHB13, HOXC5, HFM1, TRAF1, CST1, NBL1, CA2, PARP9, YPEL1, CLPSL2, NQO1, MGAT5B, LAMC2, IGDCC4, GJB2, PGBD3, SLC37A1, AOX1, AKAP19, FRMD4A, ICAM1, PPFIA2, SERPINE1, NANOS1, NFATC1, ADGRL1, BCAT1, KIF6, GALC, CCDC74B, PBX2, LINC02210-CRHR1, ST6GALNAC5, MKS1, MUC1, CITED2, MAP2, CASTOR2, ANKRD6, LIPG, CRISPLD2, XRCC4, SLC4A3, HSPE1-MOB4, VAMP8, DEPDC1, GLCCI1, DAAM1, CBLN3, SEMA3E, MAP1A, GJA1, FGFR3, PCDHGC3, DUSP1, SENP1, PAPPA2, CNFN, NYNRIN, BHLHE41, SHANK2, MOG, PARP10, CSF2, CCDC9B, EFR3B, ZBTB38, PLEKHG1, TIGD4, MVB12B, SLC22A3, ZCCHC12, MSMP, TNFSF12-TNFSF13, PLEKHB1, PKN3, BOC, FAM222A, PCBP3, MT1E, PTGS1, LIMS2, DBNDD2, RAD51D, CRYGS, TP53INP1, OAS1, FOXM1, TET1, RSPH1, RAPGEF3, PDE4B, SLC1A7, EGF, SPTBN2, RSPH3, AZGP1, PYCR1, NAGPA, SERPINA1, TGM2, DGAT1, ID1, SBK3, ZBTB12, SRC, CCDC136, CHRDL1, LARGE2, MANSC1, CAB39L, COMMD7, IFIH1, FOXF2, DNAJC17, SLC12A7, IFI44, GDF11, TEAD2, TNFAIP3, ADGRF5, ESRP1, PLCH2, MAMDC2, TYRO3, APOL1, FAM47E-STBD1, GJA3, GUCY1A2, PNMA1, NRXN2, ANK1, CLEC2B, BMP5, GCOM1, CCDC51, BEND6, HSD17B14, LRMDA, SEMA4C, KRT34, NIPAL2, B3GNT3, EID3, FSTL1, NFATC4, NAV3, LAMP3, EDNRA, AMOTL2, IQGAP2, ADAM12, MAPK11, ZNF575, SLC30A3, EFNB3, SYT17, ACTL10, RASL10B, CLIC3, TRIP6, CLTCL1, APOL6, PEX11G, PGM5, NOX5, MMP14, DHRS2, NUPR1, ZCCHC3, MAPK13, AQP1, TTC39A, PRELID3A, PLB1, SLC44A5, KLHL24, KLHL23, PDGFB, MBNL3, RAD51B, RTKN2, SLC16A2, NR1H3, ERAP2, FSBP, NEK3, TTLL11, DNAJC28, MFNG, HNF4G, GNA15, C8orf44-SGK3, DNAH3, DEF6, SERF1A, DGAT2, NUTM2A, ZNF860, NCS1, COL5A2, G0S2, KRTAP2-3, ADAT2, MFAP3L, THEMIS2, PLEKHA4, STYK1, ABCA8, CDC25A, FAM24B, ANKRD44, ANO3, ZNF491, MIDN, BIRC3, LETM2, RAB40AL, MPZ, FMC1-LUC7L2, HOXB3, NME4, ROBO3, CORO2B, NNMT, FAAP24, ANKRD34A, SPEG, MCIDAS, SACK1A, LGALS9, CNNM4, GALNT5, SLCO1B3, UCN, DACT3, STAT5A, METAP1D, CYP1A1, HDGF, RSRP1, TRANK1, PSMB8, SOCS3, ZNF827, NOX4, SULT1A3, LRP2, CPNE5, WFDC10B, NGEF, PYGO1, CEMIP, ZMAT1, TMEM242, PARP14, FBLIM1, WNT5A, RGS19, DMBT1, FGD3, EPSTI1, PDE7B, ELOVL3, MXD4, GCDH, PKP3, ADI1, ARHGAP25, ZNF365, CBR3, CST4, S100A2, KLRC4-KLRK1, PECAM1, GCNA, GPX8, CADM2, PTPRN2, VGF, RRAD, RGCC, H2AC19, ZNF704, SPDYE1, ATP10A, INPP5J, DDN, PCDHGA12, ANO1, DENND1B, VWA5B2, TRIB3, STIM2, TNS4, ANXA3, PLK3, CACNA1H, JPH2, PEG10, WNT9A, ADORA2B, ID4, LZTS3, KANK1, MMP15, ANKRD13B, IFITM1, SDC1, SCN2A, SYT11, AURKC, SEMA6B, NCALD, PIF1, RENBP, INHBE, SEMA3B, ROPN1L, HSD3B7, NRN1L, ARHGEF16, NSMAF, RNASEH2C, SAMD10, HPX, KLHDC1, CACNB4, ESPN, GAL3ST3, MEX3A, POLE2, PCGF2, WIPF3, PRR29, NEURL1B, PDGFD, MYO7A, IGSF9, LRAT, CACNB3, SEMA6C, SEMA3D, TXNRD1, CLN3, ASPHD2, FGD6, VN1R1, SOX9, KLF4, TNFRSF14, TUBAL3, CYP27A1, MOCOS, KIAA0513, MT1X, DNAJC25-GNG10, ZDHHC11B, TNS3, ECHDC2, DGCR6, SP6, DHRS11, TLE2, MAGOHB, CRY2, SHISA3, BATF2, LRRC24, TBC1D7, TMEM253, LCP1, E2F2, GPSM3, ABCB8, LNX1, ELFN2, PHF2, CA11, UNC5B, LRFN4, IL18R1, LY6K, TP73, AGBL5, LOC107987464, KCNK1, TMEM117, SPTBN4, CEP41, BEAN1, TLCD4-RWDD3, SEMA3A, JMJD7-PLA2G4B, CRADD, RHOBTB1, TAX1BP3, HOXD3, EVI2B, RAB26, ADARB1, GSN, RACGAP1, SNCG, HOXB9, ARHGAP31, NPY4R2, THAP8, ANTKMT, FANCD2, FAM167A, OASL, RRM2, PLXNC1, TCEANC, IFI16, GALNT16, C2orf72, ADM2, CLPP, ACVRL1, RAB7B, DHX58, METRNL, MYCL, CHST3, PANX2, ACSL1, PLXNA3, PSMB10, MRPL15, LYSMD1, IFIT1, CLCN4, ZNF219, UBXN8, NEU1, MICALL2, TMEM61, TUBA8, SORBS3, BARX2, SUSD6, HRCT1, PIEZO2, STAC3, MYO15B, ZBTB47, GNAL, SLCO2A1, AKR1C4, UNC13D, GRIN2D, ZNF804A, ZFYVE28, SMPD3, SELENBP1, PLEK2, JAG2, IFIT2, POU6F1, KBTBD11, NUTM2B, PLCL1, BCL2, ANO7, IL1R1, TRIM39-RPP21, RBPMS2, HPCAL4, SRRM3, HAS2, MPND, SH3TC1, TMEM200B, SHC3, PCDHGB2, TRIML2, SYTL1, CCDC85B, PREX1, HCAR1, HVCN1, SIPA1L1, KCNJ15, CHD3, OLFML3, OAS3, ZBTB39, OBSL1, RASD2, KCTD14, ARHGEF35, LRRK1, PIK3CG, DFFB, CGB5, DECR2, CDCP1, MAPK3, CYP11A1, LAT2, EPHX1, NAP1L3, CD274, B4GAT1, H1-2, MCPH1, ACAP3, CAP2, ARHGAP9, FBXL19, TLE6, BAAT, SAMD13, PLD3, ARRDC1, EVI2A, TMEM238, LAMA4, CALCOCO1, DOP1B, SAMD11, TMEM184A, LAPTM5, UBE2C, MILR1, ZNF532, AEN, SLAMF7, MESP1, MNS1, SPX, LHX9, TIGD3, TRABD2B, PLXNA4, GADD45G, UBE2D4, CCDC149, CCDC74A, SYN3, SPTB, PRKCH, SLITRK6, PITPNM2, EEF1A2, ZC3H10, SORBS2, C11orf86, HMGA2, BUB1B-PAK6, NPTXR, MYBL2, PLEKHA7, FBXL13, APBA2, PSTPIP2, GXYLT2, SMAD1, NPY4R, TMEM94, BCAR3, HTR1D, ADCY7, OXCT1, COBLL1, CLIP3, LGALSL, ACOT2, TMEM229B, OAS2, COL4A1, UPK1B, ABCC6, BBLN, STAT4, PTGES, ODAD2, LRRK2, FBXO43, PARP3, TMT1B, TP53I3, EVA1A, RPS6KA2, DDX60, TICAM2, GGT1, MAGED1, GLCE, CCDC102A, ADAMTS1, HES6, SPRED3, PGBD4, TAF12, CAMK1D, SLC44A3, PCOLCE, HEMK2, SIRPA, AMER1, LILRB3, ITGBL1, TNFSF12, TOM1, STEAP3, MPP4, LPAR5, LYRM9, B3GALT4, ATP2B2, PTPRE, CALHM5, NDRG4, IKBKE, PLD4, SCAMP5, ULK1, S100A3, OSGIN1, EMP3, SHISAL1, IFFO1, PNRC1, LAG3, TMEM71, CIMAP1B, SESN3, CCDC183, RCAN2, RHOJ, DDR1, C11orf65, H4C15, KIAA0040, BRIX1, TMEM191C, C20orf144, LOC107987425, CDK15, RAB3IL1, IQUB, GJB3, RTL9, LAMB3, EREG, UFC1, MT2A, LURAP1L, ACVR1C, ADCK1, HNMT, PCOLCE2, RAD51AP1, HOXC10, LOXL3, ADGRG2, PLAAT4, HLA-DOB, COLGALT2, TMEM231, LRATD2, PCDHGA10, AP3B2, BCL2A1, TMEM150B, MS4A2, BICRAL, ZNF688, PALM2AKAP2, FHL1, RIN3, BRSK2, PCDHB2, KCNQ5, ROBO4, KYNU, IL7R, VEGFC, ABCA4, CDKN1A, ASNS, PLEC, SH2D5, FAM117B, BAIAP2, NRIP3, GRPR, TMPO, TNFRSF25, PLXNB1, NRROS, ENPEP, LYNX1, KLF2, ARRDC4, C19orf73, CLCF1, TXNDC15, ACSL5, EIF4EBP3, CACNG7, CTPS2, MLLT11, PHF19, ARHGAP28, MAGEA2, MMACHC, CTHRC1, OTUB2, DMBX1, SERF1B, ADAM8, GALNT3, SOCS1, CLDN9, SLCO4A1, NELL2, FGFR1, H2BC21, GTF3C6, FAXC, SLC43A1, AKR7A3, SH3YL1, DNMT3A, SIDT1, NES, CST2, SLC25A27, ZC3H7B, PCDHB10, RNF182, MRAS, IFNGR2, ABCD2, HOXB4, IGF2BP3, CARD6, ITGA5, LAGE3, ZNF626, SERPINA5, ABCA5, MYLIP, ASB2, PTN, CIMIP2C, GGT5, JUND, SMAGP, FUT1, BRINP2, FAM89B, TGFBR3L, SOX21, LARGE1, CHADL, CHRD, GLI1, ZNF83, EMP1, TMEM200C, MFSD2A, NXN, ADAP2, RAB17, GINS1, CXCL16, KCNQ4, PDCD1LG2, PLEKHG4, SNTB1, COMT, CARD8, FBXO2, CLMP, CLEC11A, THBD, SH3TC2, DBNDD1, FAM234A, ZEB2, NUDT17, CYTH4, SYPL2, MLKL, FAM151A, LOXL4, TLE5, SPOCD1, S100A16, LOC105371932, ARHGEF25, AHNAK2, CC2D2B, SIX3, ARMH4, HSF2BP, BEST3, VXN, ZNF852, PRR36, PTGFRN, AGBL1, HKDC1, KLHL38, NABP1, HERC6, MDFIC, ATF7IP2, C11orf71, FAM78A, TMEM121, CXCL8, TARS3, FGFR4, GINS2, SERPINI1, NPY1R, TGM5, SPDYE2, RBPMS, APOBEC3C, WFDC2, PCDHGB7, PLLP, VSIR, TMEM54, DMTN, CCL2, SYNGR1, HDGFL3, SUV39H1, FAM171A1, TOX, MYO1D, TFAP2A, PRR5L, KREMEN2, PIK3AP1, DLX1, CDCA8, INAVA, INHBA, CSF1, TEX14, SYP, MYD88, IL11, TTC7B, CALHM3, MAML3, PINLYP, PLPP2, ASPNAT, TNC, FOXQ1, H2BC5, MTMR2, SLC19A1, SSPN, PNPLA2, PBOV1, VEPH1, EPHX4, EEF1AKMT3, LDLRAD4, ALG10, ZNF10, LDLRAD2, CAPS, CFAP58, MYB, LPAR1, SLITRK5, HCFC1R1, SLC38A4, LRP11, GPR39, PALM, WFDC3, QTRT1, FAM81A, PLD1, SPDEF, SULT1C2, FURIN, C1QL4, ACOX2, PLD6, TPPP, CDH3, SOX18, LANCL3, PRB3, DNAH2, PRKCE, MDFI, HDAC9, TFPI, TM4SF1, ADAMTSL3, NDUFC1, FMO5, CYP1B1, GPR3, TMCO4, MUC5B, CRLF2, ADORA1, DDIT4, PADI3, HOMER3, DNAH17, TUBB8, UCN2, PKDCC, ITPKB, TENM1, CARD11, ABLIM2, HOXB7, PRSS12, MEGF6, CASP4, TIMCC, MUC5AC, KCNH1, LEFTY1, EPHA10, H4C14, LMNB1, STAP2, ZNF689, COL9A2, CEACAM1, RARG, TBC1D30, F12, CXCL2, CD79B, SHANK1, DCLRE1A, TUBB3, FLT3LG, ATP8A1, KIAA1549L, ZNF467, ALDH3A1, CNIH3, BDH2, MRPL23, TSPOAP1, REEP6, POLN, HOXC8, DSC2, SERTAD1, FJX1, IRX5, FAM228B, COL4A5, LSMEM1, SERPINA3, TMEM97, TPD52L1, SLC66A3, GSTM1, TRNP1, TESC, HOXC6, ENTREP3, MKX, E2F8, AP1M2, GOLGA6L19, ZFP37, C1R, CXCL1, PRDM1, DNAJC22, DES, ENG, VASN, TMED7-TICAM2, COIL, CDC42BPG, ZNF300, GPR162, PPIL3, ABCC10, SLC43A3, CELF6, HEXD, FNDC4, PHOSPHO2-KLHL23, WNT7B, APCDD1L, DPYSL3, SHANK3, LSM11, CD96, MCM5, RASSF5, RFPL4AL1, LRCH4, TPTEP2-CSNK1E, TMC8, KCNK2, ESPL1, GAREM1, GCAT, UROD, BDKRB2, ATP9A, CMKLR2, MORN4, PTPN13, TESK2, C1QTNF2, ZNF618, NMU, P2RX6, PTGER2, TESMIN, KRT80, FAM131C, NEBL, PDGFRB, ITGA10, TRIM62, ANKRD37, CFAP20DC, LGI2, MSANTD3, CFAP184, ELMOD3, TMEM154, COL27A1, BEND4, PIERCE1, CDRT4, ARMCX2, IFI44L, EEF1AKMT2, HOXC13, BICDL1, MAN1C1, IL11RA, LOC728392, UBA7, IL31RA, AQP3, FRMPD3, MYPN, BST2, NGFR, CARMIL3, MX2, TBKBP1, POLR1H, LFNG, GATA3, ARHGAP20, ZBTB2, SH3BP1, SLC49A3, IL27RA, ALDH3A2, HEXIM1, ARL15, IRF7, ALDH1A3, ISG20, DAW1, BBOF1, ADCK5, FTL, ENPP5, LIF, ENTREP1, PRDM5, TUBA4A, TDRD3, HABP4, JUN, DLG4, SERPINF2, AMPD3, EPB41L5, RCSD1, TTLL1, SYT12, TIMP3, FRMD4B, VPS35L, SCARA3, MGLL, GBP1, PPM1L, LPAR6, CKLF-CMTM1, OGDHL, RGS20, CYP26B1, TSPAN32, IFIT3, SPATA2L, USP18, KLF11, NATD1, MED12L, P2RX5, ABHD14A-ACY1, FST, RAB3A, ZKSCAN2, GET1-SH3BGR, ARK2C, PCDHGA11, RIMS2, BTN3A3, PPM1J, TMEM178A, CCL26, B3GNT5, CAPN5, ITGB2, ACSBG1, LPXN, PADI4, INSYN2B, G6PD, GYG2, PLCB2, FOXD3, IL12A, SLC6A9, COL9A3, TMEM191B, APOBEC3B, OTX1, ADAP1, ERN1, TGFB1I1, GOLGA7B, BSN, GPM6A, SETBP1, ADA, RTN4RL1, PEX39, INTU, PLBD1, PSCA, MX1, ANGPT4, C6orf118, S1PR5, ZNF559-ZNF177, GLIPR1, ZNF837, EVA1C, GPR146, TMPRSS3, PCDHB16, CARD16, KIFC2, ABCA7, ZNF177, LTBP1, AGMAT, AADAT, WNT10B, PIANP, CT83, EPHB3, DHRSX, IL15RA, CCDC85A, GDF15, SYNC, GGN, STC2, PTX3, TXNIP, BSCL2, GIMAP2, PRSS2, ZNF358, C10orf95, CFAP54, CFP, PROX2, COL4A2, RAET1E, HR, TPM4, TMEM144, UNC13B, TNFRSF10C, ZG16B, TTBK1, TCN2, MPZL2, C2CD4C, ABCC2, COL8A1, ADAM19, TCEA3, TSPAN1, AKR1C3, GPR158, BST1, CCN2, ASGR1, NOS2, GPR161, PMEPA1, FMNL1, ABTB1, SAMD12, GPC5, NKX3-2, FOS, SIRT4, ADGRG1, CELF5, KIRREL2, RIMBP3, NKX2-5, NPAS2, NALCN, NXPH3, BMF, IZUMO4, HSPA6, OCEL1, CIRBP, ZHX2, PCDHB4, SPARC, SEMA6D, PAIP2B, MYRF, SLC16A14, LAMA5, EDN1, COL6A3, MSANTD3-TMEFF1, BMPR1B, RTL5, IL17RE, PDLIM2, RIMBP2, SOCS2, PKD1L1, KCNN4, TM7SF2, RAB15, FMN2, TMEM37, CAV1, SALL2, VASH1, HOXB8, DUSP9, MUC15, KCNIP3, DKK3, PRRT1, BANK1, C15orf62, TPM2, MCRIP1, LRRC34, CA9, TXNRD2, CHRM1, FABP6, LRFN1, ANK2, SLIT2, PCDHB11, RASSF2, CYRIA, NDRG2, GSAP, NRGN, TNS1, F13A1, C3orf80, FCHO1, CCDC106, C4B, PLIN5, MSI1, TLR4, H1-10, ASIC1, RNASEH2B, ANXA8, SLCO1B1, ANP32B, GALNT6, ENO3, TRIB2, TLN2, HLA-DMB, SYDE1, GPR55, KCNF1, PIP5KL1, CDC42EP1, CDK5R2, DOCK10, SCN9A
Column: mmc4.xlsx-Table_S4_mRNA-seq-Other_Gene_ID

Genes (399): ULK1, FSBP, CIRBP, TLN2, MAP2, CELF5, EPHX1, ARL15, ADARB1, VN1R1, H4C15, PLD3, FAM117B, SIRT4, B3GALT4, RRAD, OSGIN1, LAGE3, GLCE, ZNF559-ZNF177, FAM228B, BMF, SLIT2, ABCA7, ESPN, CITED2, BBLN, TRNP1, CRYGS, LANCL3, PDGFD, ADCK5, ZMAT1, FOS, HEXIM1, CDKN1A, ACTL10, DNAH3, RPS6KA2, GPC5, LAMP3, C19orf73, UBE2D4, NATD1, NQO1, PEX11G, CCN2, RSRP1, RTL5, ACAP3, EPHA10, LOC105371932, LRRC24, MT1X, MAFA, ZNF10, MAK, TOM1, SESN3, KLHL24, LYPD4, SOCS3, C11orf65, MICALL2, CADM2, ARMH4, CALCOCO1, LOC107987464, NAP1L3, PHOSPHO2-KLHL23, MEGF6, ANOS1, HPCAL4, MMP15, UNC13B, H2BC12, NXN, JUND, SMPD3, PLCL1, MT1E, DGKQ, ZCCHC12, HPX, NRGN, GDF11, MYO1D, C2orf81, ARHGAP20, IRF7, CFAP184, ZNF575, CC2D2B, NDRG4, ARHGAP28, GPR146, LARGE1, ADCK1, ABLIM2, H1-0, IL11RA, TMEM150A, REEP6, SLC6A8, TMEM191C, BCAN, HEXD, CCDC85A, TAX1BP3, MRNIP, LZTS3, H1-2, CLTCL1, GSN, ABTB1, MYCL, LYRM9, BSCL2, EPHB3, DUSP1, VGF, NOX4, SYN3, ACVR1C, TPTEP2-CSNK1E, GXYLT2, LAG3, H2AC18, C11orf71, RALGPS1, BSN, CDRT4, TTBK1, LSMEM1, TUBB3, NRN1L, TP53I3, ENPP5, H2BC5, PNMA1, TM7SF2, DGAT1, GUCY2C, ABHD15, CKLF-CMTM1, GJA3, CARMIL3, PIP5KL1, LOC107984156, NUTM2A, PINK1, ZC3H10, TNFRSF19, MAN1C1, NELL2, KLHL38, CLU, RCAN2, C8orf44-SGK3, BAIAP3, LILRB3, PLD1, CAPS, BEND6, DNAJC25-GNG10, PLK3, MMP17, ROGDI, FAM222A, RAB3A, RNASEH2C, PCBP3, MPND, RFPL4AL1, RAB26, METRNL, FTL, DACT3, GAREM1, HCFC1R1, PROX2, MYLIP, NRXN2, CDK5R2, GADD45G, MOG, PAIP2B, CLIP3, AP3B2, ZNF491, H1-10, VWA5B2, LFNG, CLDN9, RALGAPA2, ZFYVE28, STAT4, PLD4, SLC38A4, DPYSL3, PPM1L, ZNF492, COL11A2, ZDHHC11B, ASNS, GGN, OCEL1, HFM1, PKD1L1, PLEKHB1, CCDC183, BAIAP2, H2AC19, NOS2, THEMIS2, DNAJC28, SERPINI1, JMJD7-PLA2G4B, LYNX1, PARM1, CYRIA, SPDYE2, GOLGA6L19, YPEL1, ZNF83, AGBL1, FAM89B, ERN1, CYP27A1, ABCD2, JAG2, CNFN, NEBL, TMEM178A, DCXR, CHADL, PEX39, IRX5, H2BC21, VASH1, EPB41L5, PGBD3, WNT9A, STIM2, ATP8A1, CRISPLD2, GET1-SH3BGR, FGD6, CYP1B1, PNRC1, EIF4EBP3, CAPN5, PNPLA2, NGFR, SEMA6C, HVCN1, NUTM2B, ARRDC4, KIFC2, BICDL1, VMAC, TP53INP1, FGFR3, TAF12, NABP1, TENM1, ACSBG1, MIDN, HES6, LRP11, WDR97, CRY2, POLN, ANTKMT, RASD2, RSPH3, GCDH, HABP4, TRIM39-RPP21, MT2A, ADI1, LRCH4, PLEC, DDIT4, ATF7IP2, H2AC6, H4C14, SYT11, CNNM4, SUSD6, TUFT1, PPM1J, GCAT, SERTAD1, TMEM242, AQP3, SPATA2L, SERF1A, ABCA5, ZKSCAN2, AMOTL2, ARC, KIAA0513, MXD4, TTLL1, SPTBN4, ROPN1L, HLA-DMB, CD109, KLF2, FAM234A, FGFR1, TESK2, SLC25A27, H2AJ, RSPH1, ABCC10, IZUMO4, ARRDC1, PTPN13, TXNRD1, AURKC, CCDC85B, VSIR, SYP, DGCR6, TBC1D7, SCN9A, SELENBP1, DHRS2, ZNF626, ATP5MF-PTCD1, THAP8, PEG10, NEU1, ID1, AKR7A3, ID2, PIANP, DYRK1B, SIPA1L2, ZNF837, TCEANC, ACSL1, SPDYE1, NPTXR, C6orf118, ABCB8, AKR1C3, ID4, CLIC3, NANOS1, MCRIP1, CASTOR2, KLHDC1, MAP1A, UNC5B, DOP1B, C20orf144, FAM161B, MS4A2, UCN, SOCS1, FGFR4, ZNF852, PLIN5, GLCCI1, NPY4R, TMEM191B, LDLRAD2, VASN, LAMA5, TXNIP, EME2, ALDH3A2, ENTREP1, TARS3, SLC66A3, NRIP3, UPK1B, EFR3B, TPPP, DECR2, ANKRD37, EID3, RIMBP3, PLXNA3, AHNAK2, SORBS1, TEX14, TRIM62, DAAM1, HEMK2, ELOVL3, PBOV1, IQUB, SLC2A11, G6PD, TIGD3
Column: mmc4.xlsx-JQ1_UP-Other_Gene_ID; mmc7.xlsx-JQ1_up_gene-Unnamed_3

Genes (1084): COL6A3, SLITRK6, KCNQ3, ADAM8, RIGI, NDRG2, DNAJC22, HSD17B14, ADA, DES, AEN, FNDC4, STEAP3, TRABD2B, ADORA1, CLCN4, AMPD3, BMPR1B, B3GNT3, ASPNAT, PTGS1, PIK3CG, RTL9, MDFIC, CFAP58, CLEC11A, RASSF5, TRPV2, PTN, HOXB9, CRADD, RBM24, SYNC, PTX3, SNTB1, LEF1, MAGED1, PLEKHG4, CACNB4, ITGA5, RCSD1, SULT1A3, CSGALNACT1, FAM149A, LRP2, PLPP2, TIMP3, APOBEC3B, WFDC10B, TMEM54, TMEM200B, GYG2, FBXL19, CCDC74A, DUSP9, CALCRL, LOX, EPSTI1, LETM2, CHRDL1, PRR29, ANO7, CGB5, MBNL3, NRROS, DNAJC17, PRKCE, SMAD1, CYTH4, CRLF2, PARP3, BCL2, GPR17, B4GAT1, MX1, GJB3, PLEK2, CHRM1, GRPR, UBXN8, AOX1, ZNF827, SDC1, CT83, GGT1, GGT5, PADI4, HDAC9, FAM131C, HAS2, GAL3ST3, CTPS2, S1PR5, PCDHB14, PCDHGC3, HSD3B7, BRSK2, ADAM12, LPAR6, CDCP1, MANSC1, FSIP2, HKDC1, TMT1B, ABCA4, ZNF532, HSPE1-MOB4, MAPK13, TNS3, ALDH1A3, LURAP1L, TLE2, FCHO1, CST4, MSL1, CMKLR2, ENG, FAM78A, AKR1C4, LYSMD1, DEPP1, IFRD2, JUN, VPS35L, RHOBTB1, CSF1, ZMYND8, B3GNT5, RBPMS2, PRDM5, PDE7B, ANKRD34A, ADGRG2, LPAR5, LAPTM5, PRB3, DEPDC1, CXCL2, AZGP1, POU6F1, NPAS3, FOXQ1, PTGES, CCDC136, GALNT16, TMEM200C, MPZ, SYPL2, PCDHB4, PLAAT4, THBD, GPX8, NOX5, MAGEA2, ASGR1, KCTD14, ANO1, SERPINA5, PHF2, LIMS2, CPNE5, TUBA8, RTN4RL1, HMGA2, NXPH3, TNS4, WSB2, EGFLAM, NNMT, KCNQ4, RAB17, NAGPA, HNMT, ADAMTS1, ANKRD30B, IL17RE, GNA15, LRRC8D, ARHGEF5, GIMAP2, DHRS11, CIMAP1B, BEAN1, SLC12A7, SLC1A7, CBR3, IL27RA, SERPINA3, ANKRD6, TUBA4A, PCDHGA10, MORN4, TTC39A, HOXC10, TNS1, GJA1, SRC, SHANK2, KCNIP3, ALG10, SH3TC1, FOXM1, NYAP1, TMEM37, CLCF1, ODAD2, ARHGAP9, MTBP, PLAC8, APOL6, SLC37A1, TMED7-TICAM2, TNC, SOCS2, HNF4G, CYP26B1, MAPK11, LMNB1, AGBL5, GSAP, GNAL, ACVRL1, EFNB3, PRRT1, FRMD4B, FSTL1, RAB3IL1, TIGD4, WNT10B, OASL, AP1M2, INSYN2B, RGS19, AQP1, KCNJ15, HDGF, MAML3, HOXB7, ADGRL1, TET1, MKX, FAAP24, PTGFRN, TSPAN1, CXCL16, GALNT6, DSC2, RTKN2, SBK3, SHANK1, NES, DKK3, RORC, DCLRE1A, SYT12, HCAR1, SLC6A9, PLCH2, ZBTB12, UFC1, SLC16A14, PRSS2, ARMCX4, PARP9, RIN3, ZEB2, TMCO4, MLKL, TMEM117, ELMOD3, ITPKA, PDE4B, ASB2, TSPAN32, GPRASP2, SCARA3, ZCCHC3, DGAT2, DMBX1, MRAS, TMEM144, SLC43A3, PGM5, NSMAF, C11orf86, NKX3-2, TXNRD2, CELF6, SIPA1L1, PRDM1, PCDHB10, IL31RA, NAV3, KCNK2, LAMB3, ZNF177, VEPH1, SIX3, FAM81A, SORBS2, LRAT, BST2, BARX2, SORBS3, TRABD2A, ADM2, COMT, TMEM121, LRFN1, GPM6A, BATF2, TNFAIP3, NR1H3, S100A16, INPP5J, CDH3, PLD6, TPM2, INHBA, PLEKHA4, TRANK1, NOSTRIN, SMAGP, SERF1B, SLC49A3, CCDC102A, SOX9, CST1, LAMB1, DAW1, TLR3, TMEM97, CFAP54, DNMT3A, SPRED3, TBC1D30, CST2, LAMC2, SERPINF2, LHFPL4, ANKRD13B, P2RX5, PHEX, QTRT1, MYPN, JADE2, KANK1, TMEM238, CAMK1D, EGF, FANCD2, DBNDD2, SHANK3, F13A1, TM4SF19, KCNN4, PRRX1, DLX1, ANKAR, LRRK1, E2F2, GJB2, SPTB, SPDEF, GINS2, NLRP1, PCDHGB7, TOX, NYNRIN, IFI44, KLF4, COL4A5, TUBB8, PCDH18, TMPO, MCIDAS, HERC6, ANK1, GOLGA8K, MFSD2A, ICAM1, BOC, RNF103-CHMP3, CLEC2B, PCGF2, IFIT2, RAET1L, C2CD4C, HSPA6, PIF1, NCALD, LAMA4, PRELID3A, S100A3, APOBEC3C, LY6K, ERRFI1, SLCO4A1, TMEM94, TDRD3, COL27A1, SYT13, ACOT2, EVA1A, KYNU, LPAR1, BST1, PDGFRB, VEGFA, NME4, LARGE2, MYB, MSMP, ADAMTSL3, SERPINH1, CXCL8, TRIB3, COL9A3, HTR7, FRMD4A, IFIT3, ESPL1, SHH, TGFB1I1, CEP41, NPAS2, SPARC, MED12L, MRPL23, GPR162, GRIN2D, EDNRA, PRKCH, COL17A1, ZG16B, PECAM1, APOL3, NEURL1B, HOXD3, DNAH17, ISG20, LDLRAD4, PAPPA2, ADAP2, ZBTB2, RBPMS, RAB15, EEF1AKMT2, CARD11, PTH1R, TTLL11, ARHGAP25, CACNG7, ARHGAP31, TM4SF1, TFAP4, PSCA, OBSL1, CCDC74B, RAD51B, ARMCX2, TMEM61, MUC5AC, TOR1A, ZNF688, HR, SCAMP5, TMEM154, IFI16, CDK15, PKDCC, ADAT2, BEND4, PLBD1, DHRSX, SPOCD1, BCL2A1, EVI2B, NDUFC1, TICAM2, IL12A, SLC44A5, ZBTB38, UBE2C, RRM2, PPFIA2, ZNF704, ERAP2, FIBCD1, FLT3LG, MCM5, TUBAL3, NUDT17, LHX9, FBXO2, TLE6, SCN3A, LAT2, COLGALT2, PANX2, RENBP, MAPK3, TNFSF12-TNFSF13, LGALSL, WFDC2, MDFI, RAPGEF3, SEMA4C, MSANTD3, CYP11A1, MLLT11, MUC1, MYO15B, SAMD12, DDN, OGDHL, PIERCE1, IL1R1, ELFN2, FMO5, CAP2, SIDT1, LEFTY1, HOXC8, PLEKHA7, CARD8, APCDD1L, GLI1, DFFB, METAP1D, PKN3, DDX60, LRRC4B, LOC102724197, INAVA, CSPG4, IL7R, SCG2, ANKRD44, EVA1C, C1R, KLF11, KCNF1, INHBE, FJX1, COA6, ZNF219, KCNH1, OAS2, SERPINA1, ACOX2, KRT80, AKAP19, CACNA1H, ATP9A, PCOLCE2, MILR1, FST, FAXC, ZNF860, CALHM5, TMPRSS3, FOXF2, ALG14, PMEPA1, IQGAP2, RASL10B, TYRO3, FMNL1, GPR161, TRIML2, IFNGR2, ABHD12B, NCF2, CDC42BPG, PLB1, PCDHGB2, HLA-DOB, GPR39, GP1BB, KLHL23, SPTBN2, MGAT5B, KIAA0040, COMMD7, CLDN7, ARHGEF16, APBA2, RGCC, EEF1A2, ANXA3, PITPNM2, SNCG, PPP1R1C, BCAT1, MFAP3L, FBLIM1, GBP3, C1QL4, PTPRE, TLE5, PADI3, BUB1B-PAK6, CNIH3, CORO2B, ALDH3A1, SETBP1, DENND1B, IL18R1, TBKBP1, MX2, NPY4R2, SLC43A1, MTMR2, BEST3, VXN, PPIL3, OLFML3, ACSL5, KCNK1, PCDHGA12, TRAF1, BANK1, LIF, TCEA3, SOX18, IGSF9, SP6, LINC02210-CRHR1, UBA7, IFIH1, FUT1, SSPN, MESP1, GPR158, TMEM229B, PLCB2, TGFBR3L, ITGB2, TMC8, AURKA, KIAA1549L, SLC19A1, SEMA6B, WNT7B, TGM2, TMEM71, FLRT2, BTN3A3, CCDC106, EREG, FAM47E-STBD1, PALM2AKAP2, PSMB10, ANGPT1, KIRREL2, RIMS2, LTBP1, CYP1A1, CA9, LSM11, ST6GALNAC5, SAMD11, LGI2, BICRAL, MPZL2, GCOM1, MGST2, PTPRN2, GLIPR1, VAMP8, SEMA3B, RACGAP1, MYBL2, CACNB3, C15orf62, WNT5A, CARD6, PALM, ATP2B2, HTR1D, CCDC149, GSTM1, MRPL15, NIPAL2, RIMBP2, TLCD4-RWDD3, PRR36, NFATC1, RHOJ, HDGFL3, SH3TC2, HSF2BP, NRG1, GALC, CEMIP, C1QTNF2, CCDC51, BEND3, LPXN, ADAP1, MCPH1, ARHGEF35, GPR3, CLN3, FAM167A, PARP14, SEMA6D, TESC, GALNT5, ANO3, SAMD10, CAB39L, ITGBL1, CA2, BCAR3, CHST3, BMP5, MSI1, BRIX1, SACK1A, EDN1, ZBED1, IGF2BP3, HRCT1, ZFP37, ZNF804A, RAB7B, SERPINE1, EPHX4, COL4A2, STAC3, DMTN, C3orf80, TFAP2A, MOCOS, IFI27, KIF6, PLXNC1, GPR55, TSPOAP1, C2orf72, PCOLCE, DNAH2, BRINP2, LRRK2, EMP1, KBTBD11, SENP1, P2RX6, NCS1, CFAP20DC, MMACHC, CBLN3, IL11, ZNF365, MUC5B, HOXC5, ZNF300, KLRC4-KLRK1, SEMA3D, LOC107987425, C10orf95, CD22, KCNQ5, TNFRSF10C, COL5A2, CAV1, NINJ2, ESRP1, IL22RA1, ZNF467, ZNF618, MKS1, SLC22A3, E2F8, ROBO4, CCDC9B, SH3YL1, AMER1, PDGFB, G0S2, PCDHB11, SLC30A3, TTC7B, ARK2C, EEF1AKMT3, ELF3, PCDHB13, LRRC34, WIPF3, TGM5, ASPHD2, DDR1, SH3BP1, ANK2, PREX1, ARHGEF25, MNS1, CD274, ADCY7, DHX58, ABCC2, IFI44L, MAMDC2, ASIC1, GATA3, RARG, TP73, TFPI, ITPKB, OXCT1, PGBD4, PINLYP, BRSK1, PLLP, PCDHB16, CDC25A, SPX, CSF2, PYGO1, COL9A2, SYNGR1, C4B, HOXC13, SRRM3, KREMEN2, NGEF, CCL2, CDCA8, TPD52L1, FBXL13, TM6SF1, PDLIM2, HIP1, ZC3H7B, SHISAL1, SULT1C2, HOXB8, PSMB8, STYK1, RASSF2, RAET1E, LNX1, FRMPD3, TLR4, PRDM11, ANP32B, IFFO1, MMP14, ABCA8, PLXNA4, TXNDC15, STAP2, RNASEH2B, GALNT3, FHL1, OAS1, TM4SF18, KRTAP2-3, ROBO3, BHLHE41, FURIN, MGLL, IFITM1, SLC16A2, DGKG, FAM151A, WFDC3, MYO7A, PRR5L, TESMIN, ZHX2, SLCO1B3, LRATD2, EMP3, OTUB2, GTF3C6, ATP10A, LCP1, RNF182, NKX2-5, PTGER2, SAMD13, PLEKHA6, TMEM184A, IKBKE, ALKBH4, IL15RA, DMBT1, FGD3, HOMER3, PDCD1LG2, PYCR1, FBXO43, SLITRK5, RIN2, SLCO2A1, SEMA3E, RAD51D, COIL, ANGPT4, PLXNB1, SYTL1, NOS3, RAB40AL, ITGA10, POLR1H, SHC3, ADAM19, INTU, BATF3, TEAD2, LIPG, PARP10, MPP4, ABHD14A-ACY1, DHRS3, BDH2, NALCN, HOXC6, OAS3, BAAT, ADORA2B, MYD88, CD96, VEGFC, CLDN1, LRFN4, EVI2A, MUC15, CALHM3, BDKRB2, SOX21, TNFRSF14, ZBTB39, SHISA3, DEF6, ARSL, ARHGDIB, PITX2, NBL1, TCN2, LOXL3, TNFRSF25, GOLGA7B, CARD16, GUCY1A2, TRIP6, PIK3AP1, RIMBP3C, AADAT, RGS20, LOC728392, ZBTB47, LTBP2, ENTREP3, QPCT, CXCL1, MVB12B, JPH2, CHRD, UROD, MEX3A, TIMCC, BBOF1, P2RY1, RAD51AP1, COBLL1, DBNDD1, ADGRF5, ENPEP, PCDHB2, GCNA, PSTPIP2, STC2, SIRPA, OTX1, MRPL3, TMEM150B, ANP32E, CLPP, CCL26, IGFBP1, ECHDC2, TMEM253, CLMP, MFNG, ZNF710, MAGOHB, LGALS9, NPY1R, SARDH, GPSM3, CDKL2, CASP4, NEK3, STAT5A, COL4A1, FMC1-LUC7L2, PCDHGA11, NFATC4, SLC44A3, FMN2, APOL1, CIMIP2C, BIRC3, DLG4, PRSS12, MSANTD3-TMEFF1, ADGRG1, ABCC6, FOXD3, TMEM231, PHF19, GDF15, SYDE1, TRIB2, CTHRC1, CEACAM1, AGMAT, IGDCC4, SEMA3A, PIEZO2, CDC42EP1, SH2D5, GINS1, ZNF689, ANXA8, NEXN, SUV39H1, CSF1R, NMU, XRCC4, CD79B, LRMDA, COL8A1, ENO3, FAM24B, LRP1, ADAMTS3, TRPC3, SLCO1B1, USP18, F12, IFIT1, PLAU, MALL, PEAR1, FABP6, PKP3, CGAS, PBX2, URGCP-MRPS24, SYT17, HOXB3, POLE2, PCDHB8, SCN2A, MYH15, UNC13D, SLC4A3, ZNF358, CFP, DOCK10, CHD3, S100A2, FAM171A1, SLAMF7, GBP1, PLEKHG1, CLPSL2, SALL2, LOXL4, SPEG, CA11, TNFSF12, TPM4, MYRF, KRT34, UCN2, NUPR1, PRORP, HOXB4
Column: mmc4.xlsx-JQ1_DOWN-Other_Gene_ID; mmc7.xlsx-JQ1_down_gene-Unnamed_2; mmc8.xlsx-JQ1_down_genes-Unnamed_1

Genes (5): BAIAP3, H2BC12, FOS, NQO1, LRP11
Column: mmc7.xlsx-m6A_down_mRNA_up-Unnamed_1

Genes (60): HTR7, CST1, AEN, KRT80, TDRD3, PMEPA1, SNTB1, PYCR1, ADAP2, TRIML2, COBLL1, TXNDC15, TMEM154, LAMB1, MDFIC, ESPL1, ZG16B, ANP32E, CCDC9B, FSIP2, LGALSL, CLCF1, GPRASP2, COL4A2, MSANTD3-TMEFF1, SLC43A1, ADCY7, PARP9, FBXL19, TNFAIP3, GPX8, SRC, RIN2, PTGES, LRRC8D, PLEKHG4, LRFN4, B3GNT3, EVA1A, PARP14, FRMD4A, SPARC, RCSD1, EVI2B, PHF19, SAMD12, LPAR1, DNAJC22, EEF1A2, APOBEC3C, ZCCHC3, DNAJC17, DNMT3A, FOXM1, LAMC2, INTU, PRDM11, SIRPA, SHISA3, SEMA3A
Column: mmc7.xlsx-m6A_down_mRNA_Down-Unnamed_1

Genes (611): PHACTR4, GALNT1, NOL8, NFIC, FERMT1, RCSD1, CDKL1, HNRNPA3, CILK1, PLEKHA2, SNRNP40, TGFB3, LAMC2, ATXN3, BMP3, MIOS, SLITRK4, EIF1, MDFIC, SCAF8, IRGQ, SLC30A6, CNTRL, UBE2E3, BLCAP, UBAP2, HP1BP3, PTPRS, EEF1D, SNX19, ANKRD18A, PIP5K1A, TBC1D20, ZNF644, ELMO2, ZNF557, PDXDC1, GLI3, NOL4L, LRP8, RALA, APPL1, JADE2, MRPS18A, HIPK2, IGF2R, LAMB1, ENTPD6, MARVELD1, SLC25A43, ZCCHC3, EIF2AK2, SHB, INTS12, CLSTN3, NDUFV3, FBXL19, FOXM1, UNC119, NQO1, SLC29A4, RUNX1, SLC48A1, GPR137, MPRIP, SLC25A13, PATL1, TMEM161A, SPRYD7, SINHCAF, TTC3, THAP5, DNAJC5, SKP1, RREB1, EPB41L1, PLS1, CNN2, KDELR3, MEAF6, SPATS2L, PUM2, RSRC1, ABCD3, PHF19, ARID1B, SLC33A1, DAGLB, TVP23A, ADCY7, UBR2, TXNDC11, PLOD3, SRSF10, KBTBD6, ARHGAP26, ESRRA, REL, SRC, NEK1, EP300, ZRSR2, PRDM9, LIN7C, ATP11A, SPATA13, ZNF223, QSER1, SFMBT1, PARP9, SLMAP, TRIM39, MCCC2, TMEM41B, SIX4, CDK12, CCDC122, TIGD1, HSF4, OFD1, SMIM10, C3orf18, FZD2, FSIP2, UIMC1, HAUS5, ZDHHC23, THSD4, MTCL2, TADA2B, WNT5B, ZSCAN30, DOCK7, HECA, ADGRF5, RIN2, ZBED3, GIT2, STC1, EPB41, NUP58, PTGES, PHYHD1, SH3BP2, ZNF516, NHLRC3, RIT1, LPAR1, BET1L, INO80C, ARHGEF11, PKMYT1, WDSUB1, KCTD20, BMAL2, NR2F1, RARA, VSNL1, PPP1R15B, OXSM, THOC6, NIBAN1, HSD17B1, KSR1, TRAK1, PRKACA, XRCC3, GABARAPL2, EP400, ZNF7, ABRAXAS1, ZNF791, TAOK3, LRRC8D, ARID5B, ARHGAP11A, DENR, AKT3, SC5D, GLT8D1, ZEB1, ZFP36L1, WIZ, KCTD1, STIMATE-MUSTN1, SOD2, RAB12, SP100, NAGK, HOOK3, TES, LRRC41, POLR2C, SPATS2, FRMD4A, TMEFF1, MBD5, RIBC2, RAB30, AGAP3, RNF111, ZNF362, TOP3A, CHD2, GON4L, NMT2, LRFN4, ENTPD4, TIMP2, ZKSCAN4, SRRD, LDOC1, PARP14, NSD3, HDAC7, POC1B, E2F7, MAST4, CASKIN2, INPP5A, MACF1, CRACR2A, FOS, TRMT2A, RBL1, CST1, GEN1, SMTN, BAIAP3, LZTS2, METTL21A, MICAL3, ARHGAP40, ZNF696, NECTIN3, HTR7, ZNF34, KLHL36, POU2F1, TBC1D1, ATP8B2, TRIML2, HPS4, RTN2, TRAF5, SLC25A23, SMARCA4, INIP, FLNC, ECM1, MSI2, MEMO1, DUSP18, HK2, TK2, HEATR3, APOBEC3C, ZNF41, NGLY1, ESPL1, DMPK, CHD9, ASXL1, DNAJC17, PIGL, FZD8, GPALPP1, SNTB1, CLCF1, ELAVL1, C20orf96, MAPK8IP1, DIPK1B, CDC42BPA, TCTN1, PIK3R1, MRTFA, CREM, SLC24A1, LRCH3, BPNT2, PRKAR1B, GUF1, SMPD4, USP32, CTC1, PYCR1, PLEKHA5, ZNF37A, PDS5B, AOPEP, CUL7, NUDT3, PBRM1, NSD2, FHIT, ZNF562, PDZD8, METTL16, ZNF33A, TMED10, PRDM4, GPATCH2L, SLC12A2, COPS7B, OPA3, R3HDM1, IP6K2, HIF1AN, MPV17, LRRC8E, WDR26, EPC1, EEF1A2, KPNA1, RAP1B, SPG11, RBM33, FGD1, MAPKAPK3, MDN1, SMIM12, DNMT3A, KLHL26, LIN54, ACYP2, SOS1, ARK2N, SKIL, TMEM53, IREB2, GGCX, RPS6KA3, PHF6, C1D, ZBTB24, FKBP8, SHISA3, AKNA, SEMA3A, ATM, DEGS1, PPFIBP1, CFAP45, MON2, LRBA, SMCR8, ACOX1, MET, SCMH1, NMNAT2, VPS26A, TMED4, TXNL4B, CNOT7, STAM2, POLD3, CNOT6L, WIPF2, ABCC3, POLR1G, STXBP5, DVL1, TMEM170A, GOLGA3, RICTOR, PRDM11, CA5B, ZNF302, FMN1, KPNA3, GFPT1, TLNRD1, SBNO1, COL4A2, MED13, AKAP1, SLC43A1, SLC5A6, CCDC18, PLEKHG4, SYNE1, NUCKS1, CACHD1, TMEM154, ZG16B, MUSTN1, TFDP2, IRF2, CEP350, ERBIN, L3MBTL3, RFTN1, CALD1, NUDT1, ANP32E, CCDC9B, CEP290, GLYR1, PPP2CB, VEGFB, NOP14, MOSMO, CSNK1A1, GFI1, KLF15, XIAP, ZNF652, ANAPC7, THUMPD2, MEF2C, LRP11, STRN, HFE, MGRN1, NFE2L2, USP7, COQ3, PMEPA1, CDV3, TMOD3, UBN1, EVA1A, EXT1, STYX, CMIP, B3GNT3, ITPR1, SLC34A3, VHL, LMTK3, COBLL1, ZNF605, SETD5, BRD7, CHRNB1, FOSL2, UTP11, NVL, TRPT1, AFF4, KCTD6, PLEKHN1, RAB35, STARD9, LARS1, SASH1, ZBTB4, FAM168A, GPRASP2, TDRD3, INTU, SNX33, MRPL30, SEMA4B, PTCD3, TROAP, PLCE1, SLC25A44, PAK1, PRRC2B, BICD1, PIAS4, ARMC8, TNFRSF21, BROX, TTPAL, TMEM33, SAMD12, CAPN15, PABIR2, INSR, GPAT4, PHC2, LPP, ZNF655, TMEM44, GID8, ZBTB18, PAQR7, MAP1LC3B, VRK1, DIS3L2, SPCS3, CRTC3, ATXN7L1, EPC2, ERI2, MIS12, CUL1, SNX27, RAB22A, GRK6, XPOT, GRB2, AEN, SDCCAG8, ATOSB, PCBP4, CDKN1C, OPTN, YWHAG, ATL3, TSR1, MTRFR, TBC1D9B, EFNA3, B4GALT5, PDCL, SPARC, BRF1, NKAPD1, KCTD13, SAMD4B, FER, TYW2, HINT3, ST3GAL5, PSD4, DHODH, PLXNB2, EXO5, DDX19A, ZNF550, MYL6B, BRD1, LGALSL, TNRC6A, RPRD2, TP53BP2, PRDM2, AP1M1, NDEL1, DHFR, ADAP2, MARCKS, TTI1, ARF3, PHF13, MAN2A1, RAB14, RFWD3, C1QL1, TOR1AIP1, TRIM16, TAOK1, MAP7D3, CCDC14, C19orf25, CATSPER1, RTCA, ETF1, MSANTD3-TMEFF1, STK4, ZNF202, RAP1A, SHPK, FNDC3A, VMA21, RAD54L2, SUGP2, SGPL1, TRIM8, TXNDC15, C2orf15, RBM48, LTAP1, IFNAR2, MYL5, DNAAF3, SLC9A1, C3orf62, DNAJC22, HCLS1, TRPV1, RITA1, UFM1, RBFOX2, KRT80, RFX3, KCNS3, PIGU, ZNF595, SIRPA, MED24, BAZ2A, ZNF621, CDC42BPB, SELENON, AIFM1, ETV6, KDM5A, ZNF518B, HMGCR, RAB5B, H2BC12, KLHL5, TRIM14, C2CD3, UBE2G2, EVI2B, ZNF646, EGR1, RNF24, PHC1, GPX8, TNFAIP3, HINT1, TCF7L2, PTP4A1, RBCK1
Column: mmc7.xlsx-JQ1_decrased_m6A_gene-Gene_name; mmc7.xlsx-Sheet1-Unnamed_4; mmc7.xlsx-JQ1-decreased_m6A_Peak-Gene_name; mmc8.xlsx-m6A_decrease_genes-Unnamed_2

Paper: PMC12069253 (part 2 of 3)
